Source: Rummagene, which extracts columns of genes from supplementary tables. Genes are given as human symbols even where the study used another organism, and not in the table's order.

Genes (64): TNF, CXCL1, IL10RB, TNFSF10, CCL3, TNFRSF9, TSLP, CXCL11, IL5, IL7, SULT1A1, LIF, CSF1, CD244, STAMBP, CD8A, IL2RB, TNFRSF11B, CXCL6, IL10, GDNF, CCL11, IL18, ADA, CD6, SIRT2, IL17A, MMP10, IL12B, SLAMF1, IL17C, CCL20, IL4, LIFR, CDCP1, TNFSF12, CD5, AXIN1, CCL25, TNFSF11, NTF3, KITLG, LTA, CCL19, DNER, CCL13, ARTN, NRTN, CCL7, IL13, IL20RA, OSM, IL6, CCL2, CCL28, CST5, CCL23, FGF21, CCL8, HGF, CD274, CD40, FGF19, IL2
Column: 109_2025_2558_MOESM1_ESM.docx-0-Biomarker

Genes (91): HDGF, USP8, DIABLO, SDC4, CLMP, KYAT1, PAG1, SNAP23, CA13, GAL, FBP1, ANGPTL7, NADK, SSC4D, TFF2, SOST, KLK10, CLEC5A, NPDC1, MCFD2, ADGRG2, SERPINB6, TYMP, DAB2, TXNDC5, AHCY, TINAGL1, BAG6, APLP1, CCDC80, FAM3C, CDH2, NOMO1, ENO2, S100P, DPP7, FCRL1, SIGLEC7, GRAP2, ADGRE2, CTSO, THOP1, FKBP4, CLSTN2, SEMA3F, REG4, COMT, IGFBPL1, CANT1, RNASE3, LRIG1, GHRL, MEP1B, NQO2, CD164, TSHB, ROR1, APEX1, CD1C, ITGB7, ENPP7, ANXA4, NPTXR, ANGPT2, METRNL, CDHR5, ALDH1A1, CD79B, SUMF2, CLUL1, ENTPD5, TYRO3, NECTIN2, ARG1, CHRDL2, CD2AP, PILRB, CRKL, SERPINB8, DDC, GLRX, QDPR, ACP6, ANGPTL1, LILRA5, RTN4R, PPP1R2, ANXA11, VCAN, LRP11, CTSH
Column: 109_2025_2558_MOESM1_ESM.docx-1-Biomarker

Genes (51): NADK, HGF, CD274, OSM, CD79B, CCL28, GRAP2, SOST, DPP7, IL6, CD5, LIFR, SNAP23, FGF19, CCL19, CCL20, TNFRSF9, ANGPT2, CHRDL2, TNFRSF11B, CCDC80, S100A12, ADGRG2, RNASE3, LILRA5, IL18, VEGFA, ROR1, APEX1, TNFSF14, FAM3C, CLEC5A, IL10, AXIN1, IL17A, SIGLEC7, CXCL11, PPP1R2, CCL11, CXCL9, ACP6, TYMP, PILRB, CD6, GAL, CA13, CD164, SULT1A1, CXCL10, ADGRE2, CDCP1
Column: 109_2025_2558_MOESM1_ESM.docx-2-; 109_2025_2558_MOESM1_ESM.docx-3-Unnamed_1; 109_2025_2558_MOESM1_ESM.docx-4-

Genes (22): CCDC80, CXCL10, CA13, SULT1A1, CXCL9, TNFSF14, TYMP, DPP7, RNASE3, OSM, ACP6, IL10, GAL, CCL28, S100A12, AXIN1, NADK, CCL20, TNFRSF9, IL17A, ROR1, SNAP23
Column: 109_2025_2558_MOESM1_ESM.docx-6-Unnamed_1

Paper: PMC12343743
